Gene lists read by software from the paper's tables and supplementary files (Rummagene). Names were converted to human gene symbols, whatever the organism studied; row order is not kept.

Genes (136): ABCA12, ABCD1, ACTB, ACTR6, ADAR, ADGRB3, ADGRL2, AFDN, ALKBH8, ALMS1, AMPD2, ANKRD17, ANKRD36, ARHGAP32, ATG2A, ATP6V1B1, BCL9, BRAF, BTBD1, C2CD2, CACNA1H, CAPZB, CDC14B, CDCA7L, CFAP298, CMTR2, COPA, CPSF4, CPZ, CTNNB1, CYSTM1, DARS2, DDX27, DENND6A, DISC1, DMXL2, DOCK3, ECT2, EGFR, EIF2B3, ELOVL2, ERCC5, EVC2, EXOC8, FAHD2A, FAM120C, FAM131A, FAN1, FASTKD2, FBXO31, FBXO7, FBXO9, G6PD, GET4, GLB1L3, HERC1, HERC2, ICE2, IGSF9B, IL1RAP, INTS3, IQCE, ITGA1, ITPR1, ITPRIPL1, KAT6A, KCND1, KIAA1217, KIF1C, KMT2B, LARP7, LCORL, LDB1, LIN7B, MCTP1, MGRN1, MLLT6, MORC1, MRPS17, MRPS5, MUC12, MYCN, NAXE, NCAPH2, OGDH, OR4F15, OSBPL8, PABPC1, PATJ, PCDHB2, PCNT, PCSK1, PDE10A, POT1, PRKDC, PTGFRN, PWWP2A, RASSF1, RIMS2, RNASEK, SAMD4B, SEC24A, SH3RF2, SHC3, SLC12A4, SLC27A1, SLC43A3, SPIN1, TBC1D8B, TCF3, TFAP2B, THBS3, TICAM1, TIGD4, TMEM18, TNIP1, TPP2, TRRAP, TSHZ1, UBE2L5, UBE2W, UBR1, UBR5, VANGL1, VPS39, WDFY3, ZBED4, ZFAND2A, ZFP90, ZNF235, ZNF469, ZNF530, ZNF544, ZNF614, ZNF724, ZNF813
Column: Table_3.xlsx-Mel-218-LN-HUGO_gene
Caption: is provided in Supplementary Table 2 , and all neoepitopes predicted by ProTECT in **Supplementary Table 3**  Click here for additional data file

Genes (81): ABCA13, ABCA7, ADAMTSL4, AGRN, AKAP13, ARFGEF1, ARHGAP23, ARMC9, ATP6V0B, ATXN7L2, BORCS5, BRD3, BTBD6, CAP1, CCDC30, CCDC57, CCR2, CFAP58, CHD1, COL2A1, CPNE3, DCSTAMP, DICER1, DLEC1, DNM1, DRC11, FBN1, GLYR1, GUSB, HDX, HEATR6, HELZ2, HIPK2, HKDC1, IL17RA, KCNH8, KDM5C, KIF14, LRRD1, MED13L, MGAM, MRPL17, MUC5B, MYO1E, NAPSA, NOX5, NXPH1, OR8B3, PCNX3, PLXNB3, PRDM5, PTPRN2, PTPRT, RGS4, RNPS1, ROBO1, SALL4, SBNO2, SEC24A, SF3A3, SH3KBP1, SKIDA1, SPAG17, TAOK1, THSD7A, TRIM68, TTC7A, TUFT1, UGT2B4, UNC80, USP28, UTRN, WDR35, ZBTB4, ZDHHC11, ZFHX3, ZNF205, ZNF607, ZNF831, ZNF850, ZYX
Column: Table_3.xlsx-Mel-38-breast-HUGO_gene
Caption: is provided in Supplementary Table 2 , and all neoepitopes predicted by ProTECT in **Supplementary Table 3**  Click here for additional data file

Genes (75): ABCA7, ADAMTSL4, AGRN, AKAP13, ARFGEF1, ARMC9, ATP6V0B, ATXN7L2, BORCS5, BRD3, BTBD6, CAMK1D, CAP1, CCDC57, CFAP58, CHD1, CPNE3, DICER1, DLEC1, DNM1, DRC11, FBN1, GLYR1, GUSB, HDX, HEATR6, HELZ2, HIPK2, HKDC1, IL17RA, KCNH8, KDM5C, KIF14, MED13L, MRPL17, MUC5B, MYO1E, NTN4, NXPH1, OR5K2, OR8B3, PAMR1, PCNX3, PIK3AP1, PLXNB3, RGS4, RNPS1, ROBO1, SALL4, SAMHD1, SBNO2, SEC24A, SF3A3, SH3KBP1, SH3RF3, SKIDA1, SPAG17, TAOK1, THSD7A, TRIM68, TTC7A, TUFT1, UNC80, USP28, UTRN, WDR35, ZBTB4, ZFHX3, ZFP57, ZNF205, ZNF471, ZNF496, ZNF607, ZNF850, ZYX
Column: Table_3.xlsx-Mel-38-axillary-HUGO_gene
Caption: is provided in Supplementary Table 2 , and all neoepitopes predicted by ProTECT in **Supplementary Table 3**  Click here for additional data file

Genes (70): ABCA7, ADAMTSL4, AGRN, AKAP13, ARFGEF1, ARHGAP23, ARMC9, ATP6V0B, ATXN7L2, BORCS5, BRD3, BTBD6, CAP1, CCDC30, CCDC57, CFAP58, CHD1, CPNE3, DCSTAMP, DICER1, DLEC1, DNM1, GLYR1, GUSB, HDX, HEATR6, HELZ2, HIPK2, HKDC1, IL17RA, KCNH8, KDM5C, KIF14, MED13L, MGAM, MID1, MRPL17, MUC5B, MYO1E, NAPSA, NBPF20, NXPH1, OR5K2, OR8B3, PCNX3, PLXNB3, PRDM5, RNPS1, ROBO1, SBNO2, SEC24A, SF3A3, SH3KBP1, SKIDA1, SLC30A2, SPAG17, TAOK1, THSD1, TRIM68, TTC7A, TUFT1, UGT2B4, UNC80, USP28, UTRN, WDR35, ZBTB4, ZDHHC11, ZFHX3, ZNF205
Column: Table_3.xlsx-Mel-38-abdwall-HUGO_gene
Caption: is provided in Supplementary Table 2 , and all neoepitopes predicted by ProTECT in **Supplementary Table 3**  Click here for additional data file

Genes (111): ABL1, AGMAT, ALG13, ANO6, ARFGEF1, ATP9A, BAHCC1, BRAF, BUB1B, C2orf42, CACNA1E, CASC3, CCDC122, CDC27, CDC42BPA, CDKN2A, CFAP210, CNKSR3, CPPED1, CRYBG3, CTNNB1, CUEDC1, DOCK6, DRC11, DRC2, DVL1, E2F1, EFCAB13, ERC1, ETAA1, FBXL13, FER1L6, FSIP2, FYB1, GCLC, GLYCTK, GNPDA2, GPX8, GRM1, GTF3C2, HMCN1, HPSE2, HSF4, HSP90AB1, INPP4A, IQCB1, KCNA2, KCNMB3, KDM1B, LGR6, LRP1B, MAT2B, MIER1, MT-ND5, MTHFR, NAGK, NBAS, NBEA, NDC1, NIPBL, NOP56, OASL, OR1L8, OR52K2, OR6C2, PCDHB11, PCDHB3, PCED1B, PDZD2, PFDN1, PHKA2, PLEKHM2, POLD1, POU6F1, PPL, PPP1R2, PRKCQ, PROZ, PTPRK, PTPRT, RASEF, RELCH, RHBDF1, RIPK1, RSAD1, SACK1D, SAMD12, SCUBE1, SEC24A, SH3RF2, SLC16A9, SLC4A3, SMIM1, SOCS4, SON, SPATC1L, TENM1, TKT, TMEM222, TMPRSS11B, TNRC18, TTN, UBTF, USP3, VPS33A, VPS54, WAC, WDR36, ZC3H7B, ZNF44, ZNF597
Column: Table_3.xlsx-Mel-21-skin-2013-2-HUGO_gene
Caption: is provided in Supplementary Table 2 , and all neoepitopes predicted by ProTECT in **Supplementary Table 3**  Click here for additional data file

Genes (108): ABL1, ADGRE3, AGMAT, ALG13, ANO6, ARFGEF1, ATP9A, BAHCC1, BRAF, BUB1B, C2orf42, CACNA1E, CASC3, CCDC122, CDC27, CDC42BPA, CDKN2A, CNKSR3, CPPED1, CRYBG3, CTNNB1, CUEDC1, DDX60L, DOCK6, DOK1, DRC2, DVL1, E2F1, EFCAB13, ELMO3, ERC1, ETAA1, FAAP100, FER1L6, FSIP2, FYB1, GCLC, GNPDA2, GPX8, GTF3C2, HHIPL2, HMCN1, HPSE2, HSF4, HSP90AB1, INPP4A, IQCB1, KCNA2, KCNMB3, KDM1B, LGR6, LRP1B, MAGEL2, MAT2B, MRPS17, MT-ND5, MTHFR, NAGK, NBAS, NBEA, NDC1, NIPBL, NOP56, OR1L8, PCDHB11, PCDHB3, PCDHGA3, PDZD2, PFDN1, PHKA2, PLEKHM2, POU6F1, PPL, PPP1R2, PRKCQ, PTPRK, RASEF, RELCH, RFESD, RHBDF1, RIPK1, RIPK4, RSAD1, SACK1D, SAMD12, SEC24A, SH3RF2, SLC4A3, SMIM1, SOCS4, SON, SPATC1L, STARD9, TENM1, TKT, TMEM222, TNRC18, TTN, UBTF, USP3, VPS33A, VPS54, WAC, WDR36, WWC2, ZC3H7B, ZNF44, ZNF597
Column: Table_3.xlsx-Mel-21-skin-2013-1-HUGO_gene
Caption: is provided in Supplementary Table 2 , and all neoepitopes predicted by ProTECT in **Supplementary Table 3**  Click here for additional data file

Genes (115): ABL1, ADGRE3, AGMAT, ALG13, ALPK2, ANTXR1, ARFGEF1, ATG4C, ATP9A, BAHCC1, BRAF, BUB1B, C2orf42, CACNA1C, CASC3, CCDC122, CDC27, CDC42BPA, CDKN2A, CFAP210, CNKSR3, CPPED1, CRYBG3, CTNNB1, CUEDC1, CYP2S1, DDX60L, DOCK6, DRC11, DRC2, DVL1, E2F1, EFCAB13, ERC1, ETAA1, FAAP100, FAM20C, FBXL13, FYB1, GALNT5, GNPDA2, GPX8, GRM1, GTF3C2, HECW2, HMCN1, HSF4, HSP90AB1, INPP4A, IQCB1, KCNA2, KCNMB3, KDM1B, KIF5C, LGR6, LIPA, LRP1B, MAGEL2, MAT2B, MIER1, MT-ND5, NAGK, NBAS, NBEA, NDC1, NIPBL, NOP56, NPTX2, OASL, PCDHB11, PCDHB3, PCDHGA3, PDZD2, PFDN1, PHKA2, PLEKHM2, POLD1, POU6F1, PPL, PPP1R2, PRKCQ, PTPRK, RASEF, RELCH, RFESD, RHBDF1, RHPN2, RIPK1, RP1, RSAD1, SACK1D, SEC24A, SH3RF2, SLC4A3, SMIM1, SOCS4, SON, SPNS2, STARD9, TENM1, TGFBR3, TKT, TNRC18, TTN, UBTF, USP3, VPS33A, VPS54, WAC, WDR36, WNK3, WWC2, ZC3H7B, ZNF44, ZNF597
Column: Table_3.xlsx-Mel-21-skin-2012-HUGO_gene
Caption: is provided in Supplementary Table 2 , and all neoepitopes predicted by ProTECT in **Supplementary Table 3**  Click here for additional data file

Genes (94): ABCB5, ABLIM3, ALDH1L1, ALG13, ANO6, ANTXR1, ARFGEF1, ATP9A, BRAF, BUB1B, C2orf42, CCDC122, CDC27, CDC42BPA, CDKN2A, CFAP210, CPPED1, CRYBG3, CTNNB1, DDX60L, DOCK6, DRC11, DVL1, E2F1, ERC1, ETAA1, FAT4, FBXL13, FSIP2, FYB1, GNPDA2, GPX8, GTF3C2, HMCN1, HSF4, HSP90AB1, INPP4A, IQCB1, KCNMB3, KDM1B, KIF5C, LIPA, LOXHD1, LRRC4C, MAPT, MAT2B, MIER1, MRPS17, MT-ND5, NAGK, NBAS, NBEA, NDC1, NIPBL, NPC1, PALD1, PCDHB3, PCDHGA3, PFDN1, PHKA2, POLD1, POU6F1, PPL, PPP1R2, PTPRK, RASEF, RIPK1, RSAD1, SACK1D, SCN11A, SEC24A, SH3RF2, SMIM1, SOCS4, SON, ST3GAL1, STARD9, TENM1, TKT, TNRC18, TTN, UBTF, UGT2A1, USP3, VPS33A, VPS54, WAC, WDR36, WNT5B, WWC2, ZC3H7B, ZNF44, ZNF597, ZP4
Column: Table_3.xlsx-Mel-21-LN-HUGO_gene
Caption: is provided in Supplementary Table 2 , and all neoepitopes predicted by ProTECT in **Supplementary Table 3**  Click here for additional data file

Paper: PMC7683782
